Source: Rummagene, which extracts columns of genes from supplementary tables. Genes are given as human symbols even where the study used another organism, and not in the table's order.

Genes (61): SP3, FOXL1, TAF1, ETV5, SPIC, KLF3, ZFP82, IRF5, SP1, KLF15, MEIS1, FOXG1, TBX2, SOX10, TBX21, KLF5, CPEB1, TBX5, ERG, EGR2, PRDM6, FOXJ2, ETS2, PAX5, KLF16, FLI1, IRF9, FOXD3, PROX1, ELF5, BPTF, STAT2, VEZF1, IRF3, OSR2, EGR1, STAT1, TBX1, SP2, E2F6, LYL1, HMGA1, PITX2, FOXJ3, MAZ, IRF2, SP4, FOXO1, TBX3, WT1, ZFP28, IRF1, IRF8, TBX15, PATZ1, KLF6, FUBP1, PURA, RREB1, NFAT5, FOXP1
Column: Table_1.xlsx-S4-Unnamed_2
Caption: In all, there are 6,189 samples including 699 normal samples and 5491 tumor samples (**Table S1**)  Click here for additional data file

Paper: PMC6739624
